Source: Rummagene, which extracts columns of genes from supplementary tables. Genes are given as human symbols even where the study used another organism, and not in the table's order.

Genes (5): B2M, CDH10, PDCD1LG2, CREBBP, ATM
Column: ijms-26-06868.nxml-Table_1-GENE

Paper: PMC12295162
